Paper: PMC12032772
Source: Rummagene, which extracts columns of genes from supplementary tables. Genes are given as human symbols even where the study used another organism, and not in the table's order.

Column: 13578_2025_1388_MOESM8_ESM.xlsx-SQ_P160_MW_APCysCAM_PLUS_PROTEI-geneName
Genes (1077): RAB1A, CALR, EIF3F, PUM3, PDE12, DDX46, ANXA1, RRP12, HMGN1, CHTF8, EEF1G, MAP1B, RFC1, RBBP6, RPS17, KMT2A, CPSF4, ASNS, DDOST, CRELD2, NOL10, PGK1, RPL27A, NSUN2, BUB3, VCP, CCT2, TNRC6B, ATIC, KPRP, RABL6, CCAR1, HACL2, PABPC1, PDCD6IP, DNAJB12, PCYOX1, ARL1, SLC2A1, SFSWAP, HMGXB4, SYNCRIP, YWHAB, TMA16, APOD, SPANXB1, CALU, MAP7D1, DDX3X, RPL36AL, RAB2A, SERPINE1, DKC1, DHX29, MRPL43, HSPH1, DLAT, PHB2, HSPD1, SNW1, RRP8, TAPBP, CIRSR, SLTM, VDAC1, LTV1, ASPH, FYTTD1, PSMF1, DDX39A, PDHB, ELAVL1, SCAMP3, U2SURP, SLC25A1, DYNLL1, MTA2, BUD13, PPIG, SMC4, DNMT1, RPS7, RAB14, CPSF7, IGF2BP2, SRSF10, MRTO4, MRPL34, CDC5L, ZC3H13, AHSA1, PAK1IP1, CNN3, PSMD2, ZNF512, DDX21, DNAJB11, ITPR3, CLIC1, MSH2, BCAP31, XRN2, NEK7, CAMSAP1, TMED10, ERAP1, UFM1, KRI1, SRRM2, PEF1, SNRNP200, PXN, PPIL4, C19orf53, FLNC, HSPA1A, SRSF3, CCN1, COPE, TMED2, SDF4, H2AX, TUBA4A, CCT6A, HNRNPA3, C19orf33, CANX, PQBP1, DCD, PCMT1, CAPZB, RPL19, CAD, POFUT2, GPATCH4, FERMT2, CNBP, MAVS, TIMP3, PRDX1, FARSA, RBIS, PRDX4, ACOT7, PFN1, TRIP12, MRPL3, TMA7, RPS18, CTPS1, ZNF207, ARPC4-TTLL3, SURF4, PSMD14, VARS1, RPL12, LMAN2L, PFDN6, ATXN2L, SRM, HADHA, SCFD1, NUP35, ARF6, CTSD, CACTIN, PABPC4, TPX2, EIF4A1, EIF2S3, DYNC2I1, UQCRC1, PARP1, XRCC5, KRR1, RPS29, ACTR1A, NUCB2, HNRNPA1, PPP1CC, TRA2B, RTCB, CCAR2, NOP14, COTL1, BRIX1, RPLP0, PRDX5, IARS1, ALDOA, CYB5R3, PIN4, NIBAN2, MACROH2A1, UPF1, MRPL48, RPLP2, DHX8, GTF2F1, TUBA1B, GART, RPL7A, SNRPC, MRPL35, WDR83, H6PD, MAGI1, COLGALT1, RCC1, RPF2, NUP214, YLPM1, SFXN3, NME1-NME2, HDGFL2, SCAF1, DNM2, RP9, CYP27A1, RCN1, RPL27, RPL23A, MYBBP1A, DDX27, DDX41, BRD9, RPS9, SNRPD1, HNRNPA0, GFPT1, TAGLN2, HNRNPK, TJP2, PBXIP1, ARL2, H2AC4, LDHA, MRPL2, RAN, CDC42, C12orf43, RPL24, S100A8, NELFE, EHD1, RPL35A, UBE2L3, ANKRD11, TOP1, TXNDC12, TBC1D10B, TP53, MCTS1, SSR4, NUP98, RAB6A, BTF3, TAF2, IPO5, SERF2, ZC3H15, PC, DDX50, RPL9, PRRC2A, YTHDF1, ADAM9, LAMB1, NEB, RPL17, RAB18, CCT7, NKTR, ARPC1B, ATP5MF-PTCD1, ATP1A1, CSN1S1, NAMPT, RPL26, CCDC137, PDIA3, SAFB2, SRP14, MIF, UTP25, SLC25A3, DNAJA1, GNAS, LUC7L2, UBE2N, PATL1, RAC1, RBM39, ITGB4, H2AZ1, NEMF, HK1, RO60, STT3B, CWC25, TMX1, YBX3, LSM12, C8orf33, TMPO, NKAPD1, MRPL41, PPP1R13L, DERL2, SUB1, CLTC, EIF2S2, PHB1, AP1M1, XRCC6, EIF3A, RARS1, FRG1, RCN2, ZNF503, GAPDH, SEC23B, ARCN1, CCT4, DRG2, CDA, CAPN2, RBM17, THBS1, RPS12, SERPINH1, HADHB, CPSF6, RUVBL1, DDX17, RPL39, PHF6, MRPL23, RIOK1, TAF3, DDX23, TUBB6, LUC7L3, VTN, APMAP, PAK4, RPS19, PRKCSH, TPT1, CHLSN, RPL28, LARP7, CLINT1, POFUT1, LIMA1, DDX18, AP3D1, RPS21, SEC63, HMGN2, UPF3B, DHX9, MYL12A, PHF3, CCDC86, FEN1, TRIM23, PPP2R5D, HDLBP, IKBIP, HNRNPH2, TXNDC5, NUDT21, RSL24D1, AP3M1, ACO1, RAB1B, REPIN1, CDC20, ACO2, HYOU1, RPL18A, TNRC6A, TPM4, NUP153, TCP1, RACK1, DNTTIP2, SAP30BP, RPL6, PSMC5, NOL6, CMPK1, RPS27A, USP39, S100A11, EIF3D, TUFM, MRPL24, ETFA, SLC39A7, PPIP5K2, NUCKS1, CDK1, PSME2, VDAC2, PSMC3, CHD2, RBMS1, RPL37, PUF60, NGDN, HNRNPH3, GNL2, PSMC2, SEC62, HNRNPU, MT2A, HRNR, EIF4A3, TSR1, MUC16, VCL, MYL6, IMPDH2, EMC1, MLEC, POLR1F, CHTOP, NAA15, MAP2K1, SLC25A13, DEK, EPS8L2, NOL7, NSA2, SREK1IP1, CHERP, TXNL1, PPA1, EXOSC10, RSBN1L, KPNB1, HMGA1, PSPC1, H2BC12, CWF19L2, RPL11, ANXA7, CRISPLD2, NOMO1, AURKAIP1, KHDRBS1, HMGB3, AGK, ABCF2, BCL9L, SDAD1, SRPK1, DHX15, A2M, EEF2, KPNA5, RPS8, ARF3, ARHGEF2, MANF, TLN1, UBAP2, CIZ1, H1-10, MOGS, YWHAE, DCTN1, PLOD2, DARS1, ZNF185, PCBP1, RPS19BP1, OXSR1, PAFAH1B3, RRBP1, LRPAP1, RUVBL2, RAB34, PRRC2C, ACTB, EIF3I, H1-0, AP2A1, TARDBP, NCOR1, RPL36, ACIN1, PPIA, WARS1, RPS16, NOP2, SRSF1, MRPS22, DSTN, SAFB, FLG2, CORO1B, MRPL40, ZFP91, RPL21, ARF4, HSP90B1, CNP, POLR1G, SLC25A6, TMEM33, P4HB, FAM133B, DUT, POLDIP3, RAB11A, NOP53, RPS2, RPL35, RPS20, ARL6IP4, SMAP1, CAVIN1, PPP2R2A, KHSRP, UBA52, RPS11, EIF1AX, PGD, PDHA1, TRIP6, RAB5C, CCDC47, NUP42, BAIAP2, ITGB1, TMCO1, IFI16, SRP9, RPS10, NOLC1, FAM120A, DDX5, ATXN2, PRMT1, IQGAP1, DRG1, PLOD3, CHID1, RAB21, ARPC2, GC, DDX1, CCDC71L, SNRNP40, STAU1, LPP, RPL23, ERP29, TIMM50, GBE1, DDX24, ZFHX3, SON, ALDOC, SHMT2, EBNA1BP2, HNRNPL, HNRNPA2B1, LAMC1, CPEB4, MYO1E, ITPA, RPS15A, NUFIP2, PDAP1, PPP2R1A, KIFC1, SUPT16H, SLAIN2, STAT1, RRAS2, PRPF40A, MATR3, NAP1L1, S100A10, PRP4K, CDK12, RPN2, CKAP4, RSRC1, RBM42, AIMP1, WDR1, PYGB, KPNA2, SDF2L1, DNAJC21, RRP1, CSE1L, FBL, ARGLU1, PCCB, EEF1B2, EIF2B4, RAB8A, STT3A, FKBP2, SRP72, RPL22, LMNA, MTHFD1, RPL8, SERPINB1, MYOF, RHOG, AGR2, TFRC, LSM14B, NOL12, UBE2D3, ANLN, KARS1, RPL14, SREK1, LASP1, ZNF579, ATP5F1A, NUSAP1, SSRP1, MRPS18A, FLNB, HNRNPDL, UGDH, NUCLEOLIN, RBM25, HADH, LARP4B, STK10, XPO1, NIFK, PSMC1, ESYT2, PLG, PCBP2, ZNF326, H3C15, SNRPG, NKAP, SPATS2L, HNRNPC, TGM2, CAPZA1, DHX16, PRPF19, AHNAK, PGRMC2, SRSF6, PRDX3, SNRNP70, TMEM109, MAP4, RNPS1, BAHD1, LUC7L, MRPL55, CSDE1, MYO1C, PTBP1, PDIA5, SFXN1, DDX54, VAPA, SNRPA, LAMB3, SRSF11, SMAD9, RPL32, HSP90AB1, INCENP, EEF1A1, ABCF1, NOP58, RPS14, RPS5, MED19, MRPL1, SFPQ, TMEM43, TMED9, ACTR1B, MRPS5, SP110, MRPL27, SRRM1, ARPC3, PRPF38B, PDLIM7, RPL4, ESF1, UGGT1, COPG1, MCFD2, MIA3, CSTB, SND1, RBMX, MCCC1, ALDH18A1, BCCIP, DDX6, SURF6, TFPI2, GDI2, NAT10, HSD17B10, NOSIP, EIF3B, SEC11A, RAC2, CCT8, RPS26, LMO7, DNAJC3, ERGIC3, DECR1, RNH1, EDF1, RDH11, CBX5, HNRNPD, TUBB4B, PICALM, MESD, ERO1A, MTDH, TUBB, MYO1B, PSMD12, POM121C, OLA1, POP1, MRPL46, CTTN, ACLY, DNAJA2, SUMF2, CACYBP, NOC3L, DENR, PSMD3, RBM33, PLOD1, HMGN4, CSN2, PALLD, MRPL28, ZNF22, CDKN2AIP, HSPA5, PKM, ACSL4, MCCC2, AHCY, NACA, HSPA8, MRPS11, JUP, SERBP1, HNRNPF, RPS24, LLPH, DAZAP1, HTRA1, SLC25A5, CDK11B, NUMA1, BMS1, SART1, ACAT1, MRPL44, HLA-B, ABCE1, MRPL32, LARP4, CPNE1, BOD1L1, PRDX6, RPL34, CBX3, RPS3A, COPA, NSRP1, RPL18, ECHS1, U2AF2, RBMS2, AP3B1, RBMX2, SEL1L, HNRNPM, SF3B4, SNRPE, TWF1, EIF2S1, MORF4L2, RPS6, C1QBP, TARS1, EIF2AK2, NDRG1, ACACA, PPME1, LDHB, RSRC2, HNRNPH1, ATP5F1B, PRKCA, GMFB, ENO1, THRAP3, RPS25, HMGB1, RPSA, CNPY3, MEPCE, HPRT1, MAGED2, PCNA, BCLAF1, ILF2, ELOA, H1-2, MRPL9, PES1, PCCA, P3H1, GNL3, EIF3CL, MYDGF, DNAJC10, FAU, PCF11, PDIA6, RIOX1, TAOK1, PRR11, ACTR3, MYH9, SNRNP27, COL4A2, LOC102724594, PYGM, COPB1, TES, NENF, ATP2A2, DDX10, CFAP20, RRP1B, MRPL21, SRPRB, EWSR1, VPS37B, ZC3HAV1, CCT5, PFKP, RPS3, PRDX2, NARS1, ABT1, HSPA9, STIM1, USP16, C11orf98, POP4, RCC2, LGALS1, MRPL47, CNN2, YWHAQ, P4HA1, AKAP17A, HLA-A, TMTC3, DYNC1H1, PDLIM5, ACTR2, PRSS3, CCT3, BAZ1B, SEC23A, SDF2, RPS27, MKI67, RPL7, RPS28, SNRPD2, HEXIM1, KLHDC4, C1orf35, PYGO2, RPS23, RPL10, NONO, EIF5A, H3C1, MCM7, LMAN1, RAE1, PRKDC, PRPF38A, SCAF4, YWHAZ, RPL29, NOM1, GATAD2A, HSPB1, TUBA1C, CAPRIN1, UQCRC2, PDIA4, SF1, PLAT, RPL10A, CCNL1, PCM1, ABCD3, SRSF2, CHD4, EZR, RPL5, DLD, TOR1AIP1, RPS4X, PFKL, PLEC, RBM14, CCNK, KRAS, SNIP1, RRP7A, ISG15, RPL30, DNAJB1, THOC2, KNOP1, TCOF1, AGFG1, LBR, UTP3, NOP16, H2BC17, HSD17B11, HSP90AA1, TSG101, NAA40, NPEPPS, AP2M1, RPL37A, RPN1, RAB10, DPYSL2, EPRS1, SNRPF, LARS1, KPNA3, CCDC59, ARHGAP5, TECR, EIF5, HNRNPUL2, RAB35, SAMHD1, RPS15, NUP210, RPL15, ARPC1A, ISG20L2, CLIC4, HMGB2, ETF1, EIF3G, DDX47, MRPL22, BBX, RPL38, CEBPZ, NOP56, MACF1, RAB7A, MAGT1, FASN, ERLIN1, RHOA, HMGA2, HUWE1, ANXA2, UBAP2L, SNRPB, MGST1, MFAP1, KIF5B, RPL31, FTSJ3, SMNDC1, GPATCH1, TXN, ATAD3A, SQOR, WDR46, S100A6, AHSG, GANAB, MRPL37, ANXA8, SF3B2, HBA1, SRSF7, MRPL49, SAR1A, SRP19, KTN1, RPL13A, ADNP, RPL3, SLC25A10, DLGAP5, GRHPR, SLC16A3, LRPPRC, YBX1, RPS13, MRPL15, EIF4G1, HP1BP3, CFL1, H4C1, PLS3, SRP68, FLNA, ZCCHC17, PPIB, MRPL4, MRPL20, WIPF2, TRIM25, H3-3A, RPL13, MBNL1, RBM15, CAPN1, LYAR, MRPL14, CENPV, SEC24C, RSL1D1, ERP44, LRRC59, ATP5F1C, SPTBN1, SQSTM1, FIP1L1, NDUFA9, CPT1A, GTPBP4, RPL36A, GTF2E2, H2AC20, MED1, RPL7L1, EIF5B, NPM1, EDIL3, RRP15
